Paper: PMC5452130
Gene lists read by software from the paper's tables and supplementary files (Rummagene). Names were converted to human gene symbols, whatever the organism studied; row order is not kept.

Column: 1415-4757-gmb-1678-4685-GMB-2016-0118.nxml--Protein
Caption: growth and development of plants from embryogenesis until the senescence (discussed below – see **Table 3**)  Phenotypes of pre-replication complex (pre-RC) mutants in plants available in the literature. Mutant plant with loss of gene function are in red squares; overexpression or ectopic expression are in green squaresORC1ORC2ORC3ORC6MCM2MCM6MCM7MCM2-7 (single subunits)CDT1aCDT1a/CDT1b double mutantCDC6
Genes (14): MCM3, MCM4, ORC3, CDT1, ORC5, ORC6, MCM2, ORC1, MCM6, MCM7, CDC6, ORC2, MCM5, ORC4

Column: 1415-4757-gmb-1678-4685-GMB-2016-0118.nxml--Genes
Genes (8): MCM6, ORC1, CDC6, MCM2, ORC2, ORC3, MCM7, ORC6
